Source: Rummagene, which extracts columns of genes from supplementary tables. Genes are given as human symbols even where the study used another organism, and not in the table's order.

Genes (17): ACVR2B, CALCR, DPYS, DYRK1A, EXOC2, GCA, GNA14, GNAQ, IFIH1, IRF4, RIMBP2, S1PR3, SLC22A13, SLC22A14, SLC36A1, SYT2, XYLB
Column: animals-15-00043.nxml-Table_5-Gene

Paper: PMC11718913
